Gene lists read by software from the paper's tables and supplementary files (Rummagene). Names were converted to human gene symbols, whatever the organism studied; row order is not kept.

Genes (24): ANKRD44, CACNA1E, CCDC175, COP1, COQ3, DDX27, DENND1B, DRD2, ESR2, FANCL, MYO18A, NEGR1, OLFM4, OSBPL3, PCDHA5, PMFBP1, PROX2, PXDNL, RAB27B, RERE, TMEM106B, TMEM258, ZC3H7B, ZNF445
Column: main.nxml--Jointly_Significant_Features_SNP_Weight_Set
Caption: resulted from the corresponding genetic risk for depression. This strategy showed 6 high-confidence associations (**Table 3**)  Characteristics of High-Confidence Associations: Highly Significant, Colocalized, and Potentially Causal FeaturesNEGR1CTC-467M3.3TMEM106BLRFN5ESR2PROX2

Genes (5): ESR2, LRFN5, NEGR1, PROX2, TMEM106B
Column: main.nxml--Gene

Genes (66): ANKRD44, AREL1, BAG6, BTN3A2, CACNA1E, CCDC175, CKB, CLP1, CNOT12, COP1, COQ3, DCAF4L1, DDAH2, DDX27, DENND1B, DLST, DRD2, EP300, ESR2, FANCL, FLOT1, H4C13, H4C4, HMGN4, ID1, JKAMP, LIN28B, LRFN5, MICB, MYO18A, NDUFA2, NEGR1, NKAPL, OLFM4, OSBPL3, PCDHA5, PCDHA8, PGBD1, PMFBP1, PPP1R18, PROX2, PRSS16, PXDNL, RAB27B, RANGAP1, RERE, RPS6KL1, RTN1, SF3B1, SLC25A17, SLC30A9, SYNE2, TMEM106B, TMEM258, TMEM33, TRMT61A, VARS2, XPNPEP3, ZC3H7B, ZKSCAN3, ZNF184, ZNF445, ZSCAN16, ZSCAN23, ZSCAN31, ZSCAN9
Column: mmc2.xlsx-Table_S2_Significant_features-Unnamed_1; mmc2.xlsx-Table_S3_Colocalisation-Unnamed_1; mmc2.xlsx-Table_S5_FOCUS-Unnamed_1
Caption: Supplement 2

Genes (33): ARHGEF7, ARL4C, ASPH, CCDC116, CD47, COA1, CPEB4, DDHD1, DENND4C, DYRK2, DYSF, FBXO3, GNPTAB, GOT2, ID1, IL6R, INVS, JAML, KTN1, MBNL1, MEFV, MTSS1, MYH9, NAPG, NCALD, NUP42, OSTM1, PAPPA2, SP4, TGFBR3, TLCD5, TMED10, TMEM64
Column: mmc2.xlsx-Table_S6_Compare_Jansen_et_al-Unnamed_1
Caption: Supplement 2

Genes (103): ACADS, AMT, ANKRD44, AREL1, BAG5, BAG6, BATF, BEND4, BTN1A1, BTN3A2, BTN3A3, CACNA1E, CCDC175, CHADL, CHMP3, CHRNB1, CKB, CLP1, CNOT12, COP1, COQ3, CSE1L, CSKMT, DCAF4L1, DDAH2, DDX27, DENND1B, DHX38, DLST, DNAJC24, DRD2, EP300, ESR2, FADS1, FANCL, FLOT1, GPX1, H2AC15, H4C13, H4C4, HLA-DOA, HMGN4, ID1, IST1, JKAMP, KLC1, LIN28B, LPXN, LRFN5, MFF, MICB, MYO18A, NDUFA2, NEGR1, NKAPL, OLFM4, OPN3, OR2B8, OSBPL3, PCDHA2, PCDHA5, PCDHA8, PCMTD1, PGBD1, PMFBP1, POLI, PPP1R18, PPP3CC, PROX2, PRRC2A, PRSS16, PXDNL, RAB27B, RANGAP1, RERE, RPS6KL1, RTN1, SF3B1, SLC25A17, SLC30A9, SPPL3, SYNE2, THAP5, TMEM106B, TMEM161B, TMEM258, TMEM33, TMX2, TRMT61A, VARS2, XPNPEP3, ZBTB12, ZC3H7B, ZKSCAN3, ZKSCAN4, ZMYND8, ZNF165, ZNF184, ZNF445, ZSCAN16, ZSCAN23, ZSCAN31, ZSCAN9
Column: mmc2.xlsx-Table_S7_Comparison_with_TWASs-Table_S7_Comparison_of_our_findings_with_previous_TWASs
Caption: Supplement 2

Paper: PMC7886308
